Paper: PMC7680409
Source: Rummagene, which extracts columns of genes from supplementary tables. Genes are given as human symbols even where the study used another organism, and not in the table's order.

Column: v1.xml-Table_1-Symbol
Genes (26): FERMT2 ANXA3 FLNA PALM2AKAP2 MYL2 HSPB6 LMO7 DMXL2 CAVIN4 CPNE1 CORIN BST2 CD59 AJUBA ANXA6 VTN FN3KRP XIRP1 DNAJC6 SLMAP CRYAB NEXN FHL1 SORBS2 OR1D4 SH3KBP1
